Source: Rummagene, which extracts columns of genes from supplementary tables. Genes are given as human symbols even where the study used another organism, and not in the table's order.

Genes (78): FMO1, SCG2, RNASE2, DYNC1I1, OR11A1, SYP, GALNT17, SRGN, NEUROD6, SERTM1, CDX4, FCGR2C, TNFRSF10D, ELOVL1, TLR2, FCGR3A, PRMT8, PPEF1, GPR45, CHI3L1, ELF2, PI3, SERPINA3, SLC1A6, CLPS, CCL2, CD1B, C1QB, PPP1R14C, TSACC, BATF, SST, SLC22A10, STAB1, ARX, SLCO4A1, VSIG4, PTPN5, TAC1, OR6C74, ZCCHC12, C1QA, NMU, FPR1, FRMPD2, CD14, FCGBP, RTN1, RGS1, SLAMF8, FCAMR, LCP1, ALOX5AP, GAD2, UBE2QL1, DUSP2, CLC, GPR132, NXPH2, BEX5, C3orf80, YBX3, CD163, HCLS1, SPP1, OR4A16, PNOC, PCSK1, SNCA, CYP26A1, C5AR1, SIX6, ADORA3, CRYM, SMIM43, GNG3, ZFP36, C1QC
Column: medi-105-e51414-s001.xlsx-module_genes_WGCNA-Gene_ID

Genes (239): TLR4, ATG5, KDR, PLAU, RAC1, STAT5B, TAC1, ICAM1, SLC2A1, PTGS1, CACNB2, ADRB2, CNR1, XDH, PGR, ALB, CYP3A4, SP1, COX5A, OXTR, GFAP, ITGAL, DRD3, CHRNA7, NR1H2, MAP2, KCNJ10, SDHA, ITGB3, ADH1C, GM2A, PTGIR, CDK2, RELA, ELANE, BGLAP, TLR2, VLDLR, CACNG2, AHR, GRIA2, DRD2, CRP, PDE2A, CHRM2, PPARG, PDE3A, SOD2, BDNF, NQO1, CYP2C19, CCL2, MMP9, GAP43, BCHE, PON1, ADRA2B, CHRM3, VDR, ATG7, CHAT, GRIN2C, PRKCA, F2, NOS2, CHRNA3, PRKCD, JUN, PPARA, NR3C1, AKT1, FUS, GSK3B, GRIN2B, GRIA3, ALDH2, GRIN2A, NPY, ATP1A2, CYCS, NOTCH1, PLOD1, HTR2C, ESR1, PLG, CITED1, NPPA, PDE10A, MIF, TMLHE, GLP1R, S100B, HSD11B1, CHI3L1, MAOB, CNR2, TYR, MAP2K1, LPL, VCAM1, PTGS2, CCK, KCNA5, POMC, FOS, DLG4, PLA2G7, TGM2, ITGA5, FKBP1A, HDAC9, RARB, ESR2, GRIN3A, F7, ADRB1, MTHFR, ACSL4, SREBF2, CETP, TRPV1, GCG, CHRM1, KCNJ5, CACNA1S, P2RX7, F12, SLC8A1, HMOX1, GABRB2, CHRNB4, STAT5A, LTF, NGF, COL1A1, HDAC1, ABL1, KCNJ1, MAPK3, SUCLA2, IDE, CYP11B2, GSTP1, CHRNB2, PVALB, RHOA, PTGIS, SOAT1, PDE4A, MAPK8, CASP3, GRIN2D, CTNNB1, SIGMAR1, IL10, CACNA1C, CACNB4, AR, ALOX5, ERBB2, GAA, SREBF1, ADRA1A, HIF1A, CYP2D6, BCL2, HMGCR, APOD, SELP, GRIN1, P2RY12, FGF2, MTR, CHRNA4, PRKCB, SCN1A, RARA, PRKACA, LCN2, HTR1A, SLC6A4, APP, HTR1B, RLBP1, NPPB, SLC6A3, IL1A, TNF, HTR1D, SDHB, OGDH, NR3C2, GLRA1, FURIN, CYP2C9, SLC6A2, SERPINE1, UCP2, COX8A, GRIA1, ENO2, MAPK14, MAPK1, MAPT, CXCL8, GRIN3B, BAX, MAOA, ITGB2, NTRK2, HNF4A, IL1B, NFKB2, NPR1, PTEN, MMP3, NFE2L2, ACHE, TYMS, SCN2A, PPT1, VEGFA, EDN1, IL6, PLD2, INS, MAPK8IP1, TUBA4A, DPP4, CHRFAM7A, RB1, VKORC1, PLA2G2A, HTR2A, PPARD, SDHD, NFKB1, NR1H4, MPO
Column: medi-105-e51414-s002.xlsx-shared_targets_Chuanxiong_VaD-CAT

Paper: PMC13747556
